Paper: PMC4503413
Source: Rummagene, which extracts columns of genes from supplementary tables. Genes are given as human symbols even where the study used another organism, and not in the table's order.

Column: pone.0131610.s001.xlsx-Pre-test_control-ID
Caption: Data Used for Statistical Analysis.(XLSX)  Click here for additional data file
Genes (8): C4A C5 C6 C7 C2 C12orf57 C3 C9
